Paper: PMC10175786 (part 2 of 3)
Source: Rummagene, which extracts columns of genes from supplementary tables. Genes are given as human symbols even where the study used another organism, and not in the table's order.

Column: Table2.XLSX-Sheet1-GSE63514
Caption: Click here for additional data file
Genes (1126): TPR, CDCA2, SLC37A1, PXYLP1, TRIM16, CCDC77, S100PBP, MCM8, PPFIA3, ANPEP, NOTUM, MYBL2, ANKRD35, TMEM106C, KLK6, SYNJ1, DIPK1A, EPHX2, SENP1, FANCD2, OAS2, FPR3, CWH43, TTLL7, EIF2AK2, SLC25A33, RSPH1, PLOD2, CMSS1, SCNN1B, RAB20, MESP2, MAML3, PEAR1, TCF19, ADIG, MAOB, INPP5F, RNF168, KIFC1, IRF2BP1, MYB, LDOC1, PRELID2, NCAPG2, KIF18A, HAUS8, ZNF667, BLTP3A, TGM5, HIVEP3, DCK, IL17RB, BCL2L12, DARS2, SLC25A40, TMEM132C, UGT2B28, SLC34A2, CTPS1, CDC7, INSIG1, C5orf34, ZNF365, FUT6, HENMT1, IL17RD, FAM184A, SLC52A3, GTPBP8, GEN1, FCMR, CXCR2, POLQ, MASTL, FCER1G, GINS1, NRM, IL7R, IRX2, SDK2, PDZRN3, MSL2, SPOUT1, CENPF, PSCA, BIRC5, APOC1, PAPSS2, THAP8, IRAK1BP1, DSN1, RARG, EPB41L3, TFAM, CCND1, PRKDC, ALMS1, SFMBT1, ATAD2, UBE2C, DDX20, SMIM29, PLXNA3, TTK, C6orf132, CUEDC1, CHTF18, SH3BGRL2, SLC9A1, SLF1, SORBS2, TAF5, BRCA1, ASPM, PGR, RMI2, LIG1, POGK, TIMELESS, FAM3D, C5, C3AR1, ANKRD36, ERO1B, HJURP, E2F2, PRIMA1, NCAPH, CIMAP2, TMEM38B, SBSN, CERS4, ZNF662, CENPN, SERPINB1, BORCS6, DNAJC9, EEPD1, PIMREG, GMPS, ACP3, GDAP2, MND1, OASL, BICDL2, SPC25, FANCI, BAZ1B, NUDT18, NEU1, CDC45, PIK3R3, MCM4, EPPK1, FMO1, ZNF519, GPAT2, HMMR, ARSK, FBXL7, KLK8, KNTC1, B3GNT8, SPNS2, SPAG5, MGLL, ALOX15B, SNX10, TMPRSS11B, APOBEC3B, TWIST2, DCLRE1B, STK3, NDC80, MKI67, PLAUR, CLDN1, RIBC2, MCPH1, MZT1, DNA2, FCHSD2, TDRKH, RDH12, SFI1, KLHL35, SLC25A19, ZNF281, H2BC12L, MAP4K1, SLC30A7, NEK2, MMP12, TMEM39A, ZSCAN2, SHROOM3, CYSRT1, PAQR4, PLA2G7, CLCN6, TPSB2, SYNM, TMEM71, ORC6, PCSK9, CAVIN2, SLC38A6, CRYM, IL17C, SMPD2, UGT8, NAP1L2, ZGRF1, RMI1, PACC1, CEACAM7, GBP5, HSPA13, MEST, CCDC34, ING1, MASP1, GGH, SLC33A2, NCAPD3, SUZ12, CDK1, RNASEH2B, MPZL3, CNTLN, IL1R2, GGTLC1, TAF3, KRT2, HPRT1, TBC1D30, SFTA2, MORC4, WDR90, CFD, SLC5A3, ZNF165, DONSON, ADA2, ZSWIM1, MYOM2, CHEK2, ZCWPW1, MMP9, SCCPDH, KBTBD12, CA9, MX1, SHCBP1, CD207, TMED5, KATNAL1, CPM, UHRF1, MDK, SLFN11, F3, ADAMTSL4, MIS18BP1, RFWD3, TAF1A, ASF1B, PDGFD, SPON1, PIK3CG, NEDD4L, ZNF264, CXCL11, SAMD5, SASS6, DYRK3, CROCC, CYP2J2, HOXC6, EPHA1, SLC35F2, CXCL10, ING3, MYL5, POLE, SELL, BBOX1, NUDCD1, HPS3, LY96, BCL7A, ZNF597, E2F7, REEP6, GRAMD2A, SANBR, OSBPL11, MDC1, DEK, EGR2, EML6, SLPI, C17orf75, BIN2, PTPRB, KIF2C, HOXD11, HBB, KCNS3, GCHFR, BAD, ITK, SLC15A1, MMD, LCP2, SHANK2, MARCKSL1, CENPQ, RASIP1, MELK, B3GLCT, NEFH, NFATC1, LCE3D, AKAP19, NXPH4, DDIAS, LGR6, SLURP1, CENPW, PDLIM2, INA, TM7SF2, PIP, PTTG1, MCM10, CD177, TEX30, H1-2, PENK, SUV39H2, HPGD, MX2, HOPX, ZNF844, SLC16A9, ADRB1, CENPK, P2RY2, BEX4, THAP10, THSD7B, HAT1, HYLS1, GK3, MCM3, PPL, CAPS, UPP1, DEPDC1B, PSRC1, NEDD4, CSF3, GUSB, FANCA, C22orf39, STAT4, ALG10, TRIP13, ASB2, CYP4F22, TPX2, SLC5A1, PHETA2, ZBED2, TMEM120A, ESR1, MRPL42, TXNRD1, CPAP, MPP3, MLF1, UBXN7, STRIP2, GOLIM4, MIS18A, MYZAP, KRT32, USP1, FIRRM, CDA, LRP8, IGFBP6, WDR5B, BAX, NASP, DTX3L, ASB12, EEF2KMT, COL4A6, ABCF3, DKK2, BARD1, SPINK6, DDX11, TOP2A, SCNN1G, C1QB, FBXO2, RBMXL1, ZNF541, OLFM1, NUP107, DERL3, DUSP2, BRIP1, RAI2, FAM24B, LRRCC1, CENPL, DMKN, SGO2, CEP162, PRAC1, GULP1, TCP11L1, ATF3, RGS1, TMEM116, GPR171, CEP85, TPSAB1, SLC24A3, PSMB2, KNSTRN, CKS2, NSL1, PTPRCAP, CCNE2, ZNF318, NIPAL4, AKR1B1, CXCL1, SP4, ABTB2, CDK15, CLSPN, PIGX, ZNF677, UPK1B, MS4A4A, LHX2, ELAVL2, CXCL14, RAD54L, ANLN, SLC7A2, B3GALT5, SLC52A1, CDC25B, IRF5, FANCC, BAIAP2, CALHM6, ZDHHC23, PARP2, EEIG2, PLK4, TSLP, PBK, FANCE, MAL, SET, PBX3, TMPO, MOCOS, RAET1E, RBM12B, AURKB, GPX3, IQGAP3, SMIM5, CCNB2, PLA2G6, SPP1, PCOLCE2, TRAPPC6A, GNG2, ATP11C, HAUS6, RPGRIP1L, FLVCR1, ZFAT, CCNF, FUT3, MCM6, CDC25C, SNRNP48, DEPTOR, CRCT1, CKS1B, TLR3, UBE2T, TNNT1, SFMBT2, AMN1, NCEH1, BUB1B, GPATCH3, ETV5, UBE2S, RECQL4, LYLDT1, CAND2, ATOH8, PPP1R16A, MERTK, PLA2G4F, BCL2L11, IGDCC3, CCDC88A, SENP5, HERC5, SMC1A, PABPC1L, FIGNL1, TBC1D31, CRNN, PLEKHG4, SACK1D, SLC15A3, TOPBP1, NPAT, GMNN, KLK13, COQ10A, GGT6, EMILIN3, PKMYT1, TNFAIP6, NLRC3, RFC3, MPST, ENDOU, EREG, ASAP1, TMEM97, POLE2, SLC25A42, B3GNT5, RADX, XAF1, WNT4, LOX, ECT2, FAM13C, FA2H, FMNL3, MACIR, TMEM184A, TMEM229B, NEXMIF, ACTR3C, RNF144A, CAPN5, CCDC138, ZNF836, TIPE1, FOXA1, ORC5, DNM1, NSD2, SLC16A1, CEP19, SP6, CENPE, SPINK2, CPA6, FANCB, CASP8AP2, RSRC1, NRIP3, TF, MTHFD2, ZNF367, EID3, BID, FBXO5, APOD, SLC35G1, CXCL8, TRAPPC10, GJB2, CTDSPL2, ERVMER34-1, DDX60, ITPR2, MALL, C21orf58, RTKN2, NR4A2, CCNA2, HYAL1, CD14, FOXRED2, ESCO2, GAS2L3, ZSCAN26, ZFR2, FNDC4, NUF2, ZNF304, C3orf52, ATP13A3, SPINK7, HSPB8, RAB3IP, RNASEH2A, RAD51AP1, CKLF, PKD1L2, CASTOR1, CDKN2A, OR2F1, TCOF1, EPSTI1, CHAF1A, HOXB8, CCNB1, NUDT1, LIN9, FST, CEP128, CDCA8, IVL, CMKLR2, COL17A1, GAREM2, DRC3, CDCA7, PYHIN1, A2ML1, PCBP4, GNL3L, ZNF684, TK1, ICOS, CTTNBP2, BIN1, ZIC2, MMGT1, FEN1, CREG2, SLFN13, LDAF1, CDCA5, LYNX1, FILIP1L, CYP4F2, MAGI1, RBM20, CCNE1, BRIX1, ATP2C1, C9orf40, USP49, FOXM1, LMCD1, TPRG1, SLC22A17, NUP37, MRE11, TMEM44, CECR2, LETM1, SYCP2, PARP9, CIP2A, RRM1, UNC5CL, CCSAP, USP5, CENPU, C18orf54, VAT1, SYNGR3, GZMB, CDCA3, MPHOSPH9, RDH16, TXNDC16, OIP5, PRR15L, WNT2B, PRSS27, GSDMB, VAMP1, PLIN3, UPK1A, CCDC69, KIF20B, OTUB2, GNB4, EFCAB11, LRRC17, ZNF91, PDSS1, WDR76, LRRC20, ABCC4, EZH2, DBF4, NDP, CD86, CABLES1, UGT2B17, MSH2, NEDD1, CABLES2, KIF18B, KIF4A, TP53I3, CXCL9, SEL1L3, MCM5, SCML1, CCDC88B, PLAG1, COX17, FYB2, TYMS, RRM2, CEP55, CEP78, GBP1, RHOD, BORA, WIZ, NUP62CL, ALCAM, ZWILCH, FAM234B, CHAF1B, SCRN2, FAM111B, PRIM1, NDC1, DHFR, MRGPRF, PLSCR4, KIF11, THSD4, SIX2, SYTL2, SLC7A7, HSPA6, NDE1, DTL, ZNF26, CYP27B1, KNL1, KIF23, NUP62, ZNF439, DHRS9, NRTN, PADI1, C1QC, ZYG11A, MYO5C, NEMP1, RAD51, SMOX, FOXD1, DUOX1, CCDC14, FOXF2, PXDN, RTTN, CLIC3, ZNF473, TMEM140, PHYHIP, GSTA4, GADD45G, MYBBP1A, GPC2, DRC9, RFC4, PSMB9, NFE2L3, RIT1, MCOLN2, SLC22A14, ZNF148, MS4A7, BUB1, FAM216A, RECQL, GPLD1, IL18, RHPN2, TOP3A, HOXD13, EDN3, TIPIN, ST8SIA5, SULT2B1, ST6GAL2, PLSCR1, STARD4, ZBTB8A, MTFR2, PNLIPRP3, MICB, BLM, PRC1, NEURL1B, LY6K, CARMIL1, ZNF415, CLU, DPP4, SLC20A1, VSIG2, SLC27A6, CEP152, ARSG, DCBLD2, CRISP2, MYBL1, ENO2, SOSTDC1, MAD2L1, INSYN1, GPR180, KLK12, CNGA1, KLB, LRRC8B, GINS2, NOVA2, NUP155, FANK1, IL36RN, PIP5K1C, ACOT9, GPR183, CPNE8, EVI2B, CTHRC1, IGSF6, DDO, LAMP3, PTK6, ANP32E, SPDL1, FANCG, OBSCN, SHOC1, MGAT3, TRIM59, CST6, XRCC4, MAB21L3, CDK2, MSH6, FHIP1A, MICAL2, CCDC124, IFI6, ZNF283, POLA1, TBX3, IGFBP5, TCP11L2, STOM, FBXL16, ZSCAN18, CYP2B6, SDR9C7, TGM3, MTHFD1, SH2D1A, PCLAF, CHI3L1, CFAP251, DSCC1, HS6ST2, PRPH, SPATA13, TDRD9, CDKN2C, STMN1, HINT3, PTP4A3, NAIP, AR, MAB21L4, RYR1, PCGF6, LYAR, CYTIP, CSPG5, NUSAP1, LAYN, CDC20, IFI44, RHEBL1, LRR1, GJB1, RPA3, RALGAPA2, ZNF426, RCSD1, HOXD10, ACOX2, CDC6, MCM2, SAMSN1, IFI44L, VRK1, KIF20A, SPICE1, FBXO45, AIM2, CTLA4, ENTREP1, PRSS2, IL18BP, PIK3AP1, SPINK5, ACTL6A, TACC3, STAG1, BRCA2, CBX5, ABL2, LDHC, CHML, CRABP2, PEX11G, ZNF320, ARL6IP6, TLCD4, KLHL3, U2SURP, TFR2, KIF14, MCM7, TRIB1, CHN2, CHMP6, ZG16B, SLAMF8, MYO3A, PAG1, KIF15, DBR1, GEMIN2, DNM3, NDN, INHBA, CCDC9B, CYP3A5, HSPBAP1, PRTFDC1, ARHGAP4, IPO9, SMC2, S100P, RPL39L, SOX2, WDHD1, DIRAS2, CDC25A, SUV39H1, CDT1, C3orf70, PCNA, ATP6V1C2, HSD3B7, EXO1, GCNT3, PSIP1, CENPH, GSTA1, PIGK, ETV7, RPTN, DLGAP5, KLK11, PLEKHF1, NCF2, PARP14, CFAP70, H2BC9, BRICD5, PHF19, CFAP44, LY86, ALPP, UCP2, LOC100507221, ITGB3BP, GREB1, USP18, ZNF180, NUP205, CHEK1, RNPEPL1, SUSD2, E2F8, HELLS, CHP2, RGS20, PDS5B, TLR2, CLEC2B, RACGAP1, CDK4, NDRG4, TTC22, PIF1, RSAD2, MRPL47, TTC39A, RIPPLY3, TNFSF13B, C12orf75, HTR4, PRIM2, DOK4, DEPDC1, HUNK, PRRG2, CCDC150, PELI2, ARHGAP11A, PTCRA, TMPRSS13, MUC6, ZCCHC24, SLC39A5, RAD51C, CITED4, CENPI, MROH2A, CELSR3, CRYAB, LMNB1, B3GNT7, CD274, BCO2, PPP1R3C, WNK3, MAP3K10, HGD, ZMAT1, MANEAL, CD163, SLC35G2, SAMD11, HLTF, MELTF, GABRQ, ERI1, EAF2, STRA6, VMP1, GPR19, SMC4, RBL1, TROAP, NCAPG, ERCC6L, IFIT3, TBC1D15, DNMT1, E2F1, GK, CKAP2, NETO2, BMP8B, BCL2L15, MEI1, STIL, AURKA, CFAP69, GYS2, MAP7D2, CCDC15, MRAS, CENPO, POP1, SLC46A2, HFE, ALG6, ZWINT, ALOX12, OAS3, ADAMDEC1, ISG20, CMPK2, ZBED8, TOM1, MTF2, HAUS1, EGR1, SMC6, RNF212, TMPRSS11E, RBMX2, HAPLN3, BTC, ZNF134, CRISP3, KLHDC7B, SSX2IP, CRYL1, FMO2, ELF4, CDKN3, MMEL1, CXCR4

Column: Table2.XLSX-Sheet1-Ferrotosis_genes
Caption: Click here for additional data file
Genes (390): RUVBL1, HILPDA, TTBK2, SETD1B, CISD1, RRM2, SIRT3, SLC2A1, SLC2A14, SSBP1, TEX264, ANXA1, LURAP1L, AKR1C1, MAP3K5, CCT4, BMAL1, LPCAT3, UCHL1, PLXNA4, UBC, FASN, SRSF8, PRDX1, MAP1LC3C, EIF4A1, EPAS1, ALYREF, ATF3, STEAP3, HIF1A, ALOXE3, SNRPA, CBS, ACSL4, TUBE1, SNRPF, SIAH2, PCBP1, TBC1D5, SLC2A6, KEAP1, DUOX2, BAP1, SLC7A11, PTBP1, ATP5MC3, MAPK3, ACSL1, ZEB1, ATG7, ABCB10, PGD, AHCY, KBTBD3, VDAC1, HSPA9, YWHAB, MAP1LC3B2, RTL1, CRYAB, ASNS, GPI, MAPK14, MYH9, ATM, NAP1L1, CHMP6, VAPB, ERH, DUSP1, MUC16, DPP4, SNRPD2, HELLS, GCLM, MUC1, NOX5, OXSR1, RPS3A, HBA1, SLC2A12, CCT5, NGB, RUFY3, NOX3, PLA2G6, RPL8, ALOX12, XBP1, IFNG, HADHA, RPSA, SREBF1, NNMT, NOLC1, FBXW7, TUBA4B, MYC, CHAC1, WTAP, RB1, PEBP1, GSS, TXNIP, CCT3, RIPK1, ALOX12B, TF, YWHAE, VAPA, CYBB, LRPPRC, CAV1, WWTR1, GSTP1, GPX2, CDKN1A, ARRDC3, LAMP2, ACTC1, NOS2, PTGS2, YY1AP1, RGS4, FADS2, SMC3, YAP1, ACTBL2, MIOX, HNRNPA1, KRAS, GLS2, PML, AKR1C2, MDM4, CAPG, KSR2, NEDD4L, ATP5F1A, KLHL24, GABPB1, SQSTM1, MDM2, HSBP1, PRDX6, WBP11, ZFP36, RPL34, TNF, H2AC1, IDH1, HMGB1, KIAA1614, RPL30, BANF1, FTL, BNIP3, GCLC, HP, SQLE, ABCC1, GOT1, PFN2, PDIA4, MAPK1, KHDRBS1, TUBA1A, DLD, CEBPG, HSD17B11, AKR1C3, XRCC5, TFRC, ABRAXAS2, GPX4, GCH1, HNRNPA3, FH, ZNF419, EGLN1, RPL38, GSK3B, RPLP2, HSP90B1, ACSL5, DLST, PRKAA2, SOCS1, ISCU, RPL7, BECN1, SLC1A4, PROM2, DECR1, G6PD, GNB3, SLC3A2, ELAVL1, FTMT, ITGB8, EWSR1, PANX1, YWHAG, XRCC6, RPL36A, FSCN1, VEGFA, PDIA6, PARK7, OTUB1, NFE2L2, MIF, FDFT1, TFAP2A, HMGCR, SLC11A2, HMOX1, MAFG, DUOX1, TRIB3, DPYSL2, STYK1, BRD4, H2AC21, CYB5R1, MTDH, ABCB6, DDIT4, CCT6A, SELENOS, MYH10, NCOA4, DNAJB6, CFL1, RPL13A, GUCY1A1, HNRNPD, MYL6B, CP, G0S2, TSC22D3, PHKG2, VDAC3, DRD4, PIR, STAT3, SNU13, NOX1, RPL26, SLC40A1, SCD, DHX9, RPA2, NQO1, FANCD2, SLC1A5, MT1G, CASP8, RELA, CA9, TP63, LDHB, NEDD4, MT3, CBX3, ATP5F1B, SLC2A3, PSAT1, ALOX15, PCBP2, RPS4X, RPS7, PRC1, IREB2, MAP1LC3A, G3BP1, NRAS, HMGN1, HNRNPL, SNRPD1, PCBP3, PTEN, ITGA6, ACO1, EGLN2, PRDX2, CARS1, RPL15, TGFBR1, ACSL6, ACVR1B, TGFB1, TXNRD1, ATG5, DUT, RACK1, CNBP, SAT2, VDAC2, SESN2, ALB, RNF113A, EMC2, HRAS, PLIN2, TNFAIP3, RUFY1, ALOX5, ZFP69B, NACA, CKB, YBX1, ACSF2, CS, NFS1, CNTNAP4, USP44, CCL5, PRKAA1, PGK1, ATP6V1G2, TIGAR, NF2, HNRNPM, SNRPC, SLC39A14, HSPA5, SLC25A31, DRD5, PRNP, STMN1, UBA1, CD82, ANO6, ACACA, LONP1, JUN, YTHDF3, TUBB4A, CDKN2A, CTSB, SLC39A8, TMBIM4, TP53, EIF2AK4, MAP4, HSF1, AIFM2, AURKA, POR, CD44, SAT1, FAM120A, FTH1, RPL10, NOX4, YWHAZ, TRIM28, MAP1LC3B, ENO2, HSPB1, ATF4, CFTR, RBM10, CCT8, SLC2A8, HNF4A, RPL5, HDDC3, ITIH3, TLR4, ATG16L1, CHMP5, RPLP0, EGFR, RPS13, EIF2S1, ALOX15B, ALDOA, IDH2, PLIN4, ACSL3, HERPUD1, AGPAT3, LTF, HIC1, PDIA3, PCK2, VIM

Column: Table4.XLSX-Sheet_1-Only_GSE9750
Caption: Click here for additional data file
Genes (1233): ARHGEF26, THBS2, NLGN1, NMRK1, DPYS, DOK3, PTH, IL1A, CCR6, DNASE1L3, ALDH8A1, NAALADL1, NEUROD6, TYK2, NCLN, KAT2B, NLRX1, SFTPD, SKP2, NUCB2, ZFHX4, DAAM1, HEBP2, SCNN1A, NAGK, CEBPA, MCHR1, C2CD2L, TRPM1, LY6G6C, MAP7, SMPDL3A, SALL1, CLEC10A, MGST2, PLA2G2E, CASZ1, GAGE1, SATB1, CIDEA, KCNH1, GNA15, CRYZ, IL36A, USH2A, CCND2, TMPRSS11D, RIOK3, SPRR1B, PGBD5, THOC6, UMOD, RIMBP2, SCP2, YOD1, CLIP4, ZC2HC1A, IHH, TLR8, WSCD2, GAB1, NME3, PLAC8, FAM135A, CTNNBIP1, VWA5A, MT1M, CLCNKB, FETUB, SHARPIN, ANKRD6, GSG1, FAM76A, RASAL2, ZFP2, PCDHB11, ERF, DLX5, LAPTM4B, ANXA9, LST1, LMBRD1, KRT33A, EPHX3, KRT14, PLAGL1, DDN, CDH1, MT4, PPP1R7, PLPP1, ZBTB7C, FN1, PEG3, DGKD, SYT17, DSP, CAMP, PCDH8, PGAP6, PTK2, LONRF1, DUSP5, KCNA4, SDHA, EDA2R, SNTB1, SPRR1A, MEOX1, ABHD6, PTCH1, VPREB1, CASQ2, GDPD3, ABCB1, TMEM100, S100B, PYGO1, SLC10A2, TMEM254, SLCO1B1, CYP4B1, ELOVL4, FBXO3, KRT16, MFSD6, TNNT3, STON1, TOP3B, DUSP14, ACSM1, TSPO, STATH, PLPP2, KRT3, CHST2, RIC3, SIM1, NYNRIN, CAD, GOLGA6A, CAPN7, MNAT1, CNTN5, CLCA4, KLF4, EXPH5, CELF2, PDZD2, EHF, SEMA4A, CCHCR1, JPH3, FOSB, KLRD1, F11, GZMA, SYPL1, COLEC12, OCA2, PLPPR3, RLIG1, DPP6, JAM3, ADGRV1, CLIC2, VPS4B, PPARGC1A, VIP, EHMT2, DSCAM, CX3CR1, MMP7, CLGN, SPTBN2, TCF4, TRAF4, PTPRN, PMFBP1, SGMS1, MAGEL2, SLC39A2, TUBAL3, PYY, JUP, RNH1, EEA1, CYP11A1, BRAP, CSTB, PTPRZ1, ZNF528, ARHGAP10, ABCA12, PAQR5, ELOVL6, AZU1, JUNB, ACOX3, SLC49A3, GALNT2, CEACAM1, EEIG1, RAB38, ITM2A, HLA-DQB1, FAM162A, LYPD3, SGCG, CMA1, DSG1, OCLN, MDFIC, TAC1, PCSK5, XYLT2, TAAR5, CYFIP2, RPS6KA1, CYP39A1, PER2, BCL10, MMP15, CMAS, TSPAN15, CCDC6, GABRA6, RIMS2, ABI1, VN1R1, FGF22, RNF125, RNASE4, CYP2C19, GAB2, FGL2, PAX9, SSBP2, B3GALT2, ECHDC3, TMEM35A, ENTPD6, RAB25, PLK2, GSPT2, CSRNP3, ACKR1, DMXL1, PLEKHM1, FKBP1B, PDCD6IP, POU4F2, CD1E, FZD1, GALR3, KCNA2, CRISPLD2, PAIP2B, TUBB2A, ZNF750, TOB1, SNX16, HSPG2, MN1, PITPNA, TSPAN1, DEFB1, PITX2, TMOD3, TRAF3IP3, CAMSAP1, RASSF8, SLC19A2, EIF4EBP1, NNAT, LYVE1, SLC6A8, KCNJ3, FGF14, DTX4, PRMT8, ADGRF5, UBE2O, SMAD7, EFEMP2, ZNF117, STX11, PSG2, MAPRE2, TBL1Y, SPAG16, STEAP4, CYLC1, ZNF813, AVPR1B, CALML5, CYP2C8, VAV3, SLCO4C1, LGR4, C1D, ALDH5A1, CD1C, NAV3, KRT15, ATP8A1, CLCN3, DHRS12, CPVL, MYCL, BCL11A, PODXL2, TARP, CD24, ME1, TNS1, IGFBP2, KRT76, SLC8B1, ANGPTL2, SIRT6, MREG, SHOX, TYRO3, FBXO40, MFSD1, FUT8, PDE5A, F13B, ANO1, CHL1, CD2, EPHB3, PLD1, CYRIA, ZNF273, NUP93, HMGN5, SMS, CALM1, ALDOC, ENOX1, MYL10, ANK2, DCTPP1, AFDN, COMMD8, SSX2B, SEMA3E, KANK1, SUSD4, MAN1A1, KRT13, PEX3, LANCL1, QPCT, NTF3, NXPE4, ARSF, KLRB1, BPGM, GFOD2, SH3GL3, UFL1, NEBL, APOL2, ZNF107, OCM2, PROS1, BMP2K, DDX4, NHERF4, KRT6B, PPFIBP2, PELI1, TP53AIP1, DBI, PDZD7, LPAR6, SERPINB2, USP2, KLK5, SLC38A1, PGGT1B, ADAMTS1, ACSM3, ELF5, SLC18A2, STMN2, ZXDB, SERPINB8, TEAD4, ZDHHC3, ODF2, TRAF3IP2, ARHGEF28, CUL3, SLITRK3, GPNMB, KLK3, OVOL1, RBP3, ARHGEF10L, KLKB1, FGFBP1, EGR3, FIS1, EVI2A, QTRT1, ARL15, BLNK, THBD, WNT1, FGFR3, TTN, NOD2, ZNF442, SPATA6, TLR7, DOCK9, NPTXR, GFRA3, KRT5, SLC38A4, ZNF471, TSPAN2, CD36, KLF2, LPCAT1, MPZ, SOCS6, NCK2, MRPL4, WT1, SMAGP, CHRD, RNF170, ZNF671, SIT1, MYO6, BTNL2, MAF, CD320, STX17, SGK1, PTPN21, CYP2C18, RAB27B, PPP1R26, ACSM5, CDKL5, CALCRL, IL2, MEIS1, CRYBG2, EFNA3, FABP5, GRIA4, CBFA2T3, ABCA8, SLC22A3, AADAC, ICOSLG, GPM6B, LMTK2, SEC14L3, TMT1A, AMACR, ARL4D, HPSE2, ZNF430, PLPP3, MAPK12, BARX2, ANGPTL8, CXCL3, SLC29A2, GADD45B, FZD2, LGALS13, IL25, MAG, AKR1B10, RAB11A, SCN11A, TTC9, LRP1B, WNT16, IER3, TOM1L2, ENTPD3, PPP1R15A, AHNAK, FRMD4B, DNAJC17, MUC7, RCBTB2, MMP8, MANSC1, IL4, DUSP22, SLC61A1, ENTREP3, GATA6, SETMAR, OR7A10, ADAMTS20, NUP210, SETDB1, HOXD12, PYGM, RHAG, CDR2L, CD1B, FAM131B, CDK5, FAM186A, CA12, ZNF549, FAM110B, CLK1, IL1RN, NHERF1, ASXL3, LUZP2, TRHR, NFASC, BMP7, COXFA4L2, LAMA2, ESRRG, BSPRY, DRP2, MYOZ2, TGFBI, FABP3, PLXNA1, PLXDC2, SOWAHC, KRT81, SEPTIN10, ZMYND10, FLRT3, LRRFIP2, MYLK3, RGCC, HIBCH, GREM1, CDHR1, CELSR2, SEZ6L2, ZNF85, CD8A, CYTL1, ALDH3B2, DNAJB1, ALDH9A1, NDRG2, GABRA5, SERPINB3, HSPA4L, PCYOX1, SAC3D1, ZBTB16, ARMCX2, TMEM45A, ACD, ACVRL1, BHMT, DGKE, VWF, RANBP9, NALF1, S100A12, FAM124B, CAMK2N1, BTG2, TCF21, KCNJ15, CCDC186, SPACA9, FLVCR2, WIF1, ENDOD1, TMEM40, ATP13A2, PLXNB1, AMPH, DSG2, ILRUN, IMPG2, ELL2, HBEGF, PITX1, GAMT, CLDN8, ASAP3, NOVA1, MGA, POLA2, MT1E, FLG, IL3RA, IFNA10, BEND5, HLA-DPB1, EPB41L4A, RHBG, MADCAM1, MUC3B, GBP2, BLZF1, ARHGEF6, SDC2, SMPDL3B, LCN2, G6PC1, KCTD9, TACC2, CRHBP, N4BP3, CITED2, RHCG, CORIN, TAF13, MICAL1, FN3K, DUSP4, ARL4A, CDY1, KLF6, TVP23B, ITPR1, IGF2BP3, ZNF43, PALMD, NCAPD2, EXOG, SMPX, EPHA2, ERI3, PTPRD, CYP4F12, DBN1, LRRC8D, GSDMD, CLIP1, GRIK1, FOS, RPL10A, AFM, FBLN2, COA7, VENTX, GCG, CASP1, NME5, TSPAN7, ALDH3A2, IL12RB2, SLCO1A2, PTGER2, KRT33B, IMPA2, PLA2G3, ALOX5AP, SNCB, CCNG2, GGT5, CD4, PGRMC2, SELP, CSTA, ZNF185, GPT, EXOSC2, SLC16A6, DNAJB4, SPRR2B, NTRK2, PLAAT3, CD52, SH3BGRL, TCIRG1, KRT10, SLC7A8, LY6D, RAPGEFL1, CAST, CEP72, BDKRB2, PALLD, GJB5, CAB39L, CD69, GPX5, GEM, TRPC6, CLTB, NPHS2, EPCAM, LDB2, YPEL5, HMGCS1, CKM, DCHS1, SLK, SLC6A20, RORB, WNT5A, ATP10B, EPS8L2, BTBD2, CEP15, RAD21L1, PARD6B, CD9, SLC6A4, DIAPH2, RGS5, PRRX2, GATM, ETFDH, RNF39, CABP5, LTB4R, LDLR, TSGA10, POLD1, NVL, ZFYVE21, MMRN1, SLC13A4, SMYD5, MINDY1, MAP3K8, PAX6, ZFP36L2, NPR2, ANGPT4, MTNR1A, CRIP2, HPSE, CSF1R, OR7E24, GSN, AURKC, IER2, ESRP1, XPNPEP2, LOC728392, ISL1, NDOR1, PRRX1, UBE2E1, HLA-DQB2, PCDH1, AGRN, VPS53, PRKN, ZNF93, POLR1F, IPPK, ZNF682, AMBP, HCRT, RND3, OLFM4, CRYBG3, LMO2, FBXL5, DOCK10, GALR1, LMOD1, CBR3, PCDHGA9, TMEM144, KRT75, IL1R1, VAMP5, LAMTOR3, KRI1, IRAG2, HMGCS2, TRAIP, TIPARP, PRSS21, PKP3, ECHDC2, AQP3, CARF, EPN3, KRT36, RRAGD, PIM1, ACAA2, DPPA4, ZNF350, CSRP2, KRT84, FYCO1, TJP1, CLN6, RAB11FIP1, DSC2, CA10, ANO3, SLC8A2, CCR9, ELMO2, SMARCD3, CD1A, ABLIM1, TEF, CPEB1, KLF8, VAV2, LGALS3, TLE4, LAMP5, WRAP73, FCER1A, CNPY3, OR6A2, KCNJ8, TBC1D19, MAPKBP1, TNFRSF11A, DSC1, ARG2, TMEM8B, ADRB2, CDKL1, MOXD1, CCL2, CPA3, RBM41, PNLIP, MEGF9, HTR2B, ANO10, SPRY1, C1orf21, ORC1, P3H4, RBM34, ZNF253, TRPS1, HNMT, VAC14, KIF1C, LCE2B, MAPK13, ABCA5, HAAO, IL20RA, TENM4, STX12, GNAL, DEGS1, SBNO2, MSMO1, GAN, TOLLIP, ANGPTL7, KLF10, FZD10, DRD1, FAS, SLC5A12, CEACAM5, EIF4E, POF1B, HAL, TGM1, MYL2, LMAN1L, DDX3Y, PGLYRP4, CLDN4, MISP, OSBPL1A, EVPL, ACAA1, IRX4, COBLL1, PDE6C, NEUROG1, BICDL1, B3GALT4, EFHC2, ARPC1B, MAPK10, NPAP1, ZNF334, P2RY1, ZFP36L1, GAS7, TRIM29, NMU, CCSER2, SCRN3, COL9A1, HTRA2, FKBP5, SLC6A1, TMEM238L, GPR15, CLEC1B, MEF2C, HBP1, NLRP1, RHOBTB3, ARL4C, EFS, GSTM5, YKT6, PTGER4, A1CF, MAGI2, STAR, KLK7, GLTP, CD244, ASTN1, CDS1, DIO2, NLGN4X, TIAM1, CBLN1, GSTM2, BCL11B, DLG2, GUCA1B, POU4F3, HEPH, SASH1, VSNL1, UTRN, AK5, GHR, OPN1SW, CXCL2, TFAP2C, DSG3, LRRC31, SLCO2A1, AASS, CLN8, SERPINB4, PPP2R5A, F13A1, GRAMD1C, FOSL1, KRT83, PKNOX2, EFNB2, TSG101, MSLN, LRRTM4, SERINC5, SFN, PNMA2, CLDN17, STK38L, CSDC2, PRDM2, PCDH9, LIAS, AHNAK2, ZNF423, GATB, DYNLT3, CYP3A7-CYP3A51P, ATXN3L, KRT6A, C7, BCL2, RORA, GUCY1A1, EPO, GK2, GCNT4, HOXB13, PSMC3IP, AGXT, EMC9, EVC, DIRAS3, EPS8L1, NPR3, AOX1, TPPP3, GSTM1, XCL1, GZMM, SERPINB13, NPY1R, S100A14, PKP1, CIRBP, NBEAL2, ZNF385D, SELE, RXFP3, TM4SF1, DYNLL1, ATP10D, KLHL41, SLC12A6, CYP7B1, KCNAB1, RASSF2, ZNF580, KCTD15, RHOB, LRFN4, CA6, PGGHG, SC5D, C3, KANSL1L, STARD13, LSM4, PDGFRA, FRS2, PLVAP, CLXN, KL, PRSS3, TPPP, PNLIPRP1, CENPM, KAZN, SNTG1, S100A9, RNF11, STUM, HOMER2, TPM4, GALNT10, SCEL, PAGE4, PLP1, CALML3, TIMM8B, CACNA2D3, IL7, GLUL, IMPG1, SLC16A7, ANKRD46, RAB5A, FAM204A, CPPED1, BMP4, CALML4, CCN6, CCDC70, ASAH1, ZNF493, MAP3K1, MOS, CD55, HLA-DRA, DDAH2, ICA1, SIPA1L1, CELA3B, TIMM50, PLCD1, FRY, GPR22, PLBD1, CRX, PI3, CXCR3, S100A8, RPA4, DHX35, S100G, KRCC1, MFSD12, TRIM13, RNF128, ESRRB, KATNBL1, CORO7, ARG1, SLC30A4, FAM114A1, NAALAD2, EDNRB, F9, MEIS2, CTSL, ZNF613, ANK3, VAMP8, DPP3, TUBA4A, SIX1, ALDH2, CROT, PERP, H2AP, GPR4, DHTKD1, JAK2, SPAG4, OMD, COMMD10, NSG1, ATP6V1D, CLSTN3, OPCML, SVEP1, CLCA2, TMEM9B, SYNGR1, TCF3, SLC25A15, MROH7, ELP6, NRN1, SERPINH1, GUCY2D, KCNC3, EPB41, ALLC, GOLGA4, CATSPERG, ATP4A, RNASE6, BHLHE40, ZNF254, ECM1, OR12D3, USP46, SERPINI1, MAFB, ETV2, SIRPB1, CCDC28B, HRH4, ITGA1, PRDM1, H2AX, TPM2, AFF4, CH25H, BCAS1, MAP2K4, KCNV1, CFB, ALDH4A1, ZC4H2, CCL16, GOLM1, GZMK, IRS1, MAFF, MPZL2, ZNF223, CLPB, MTSS1, S100A7, FAM8A1, KLK10, ZNF675, FHOD3, NIPAL2, CARD14, CEACAM6, ADGRB3, AREG, PHLDA1, GPR45, LGALSL, COL6A1, CPEB3, STN1, SNRK, ZNF329, DHRS1, ZNF529, P2RX5, WASF3, ITM2B, IGFBP3, XRCC3, CDSN, RAI14, CHMP2B, RFX2, FBXW10B, GUCY2C, S100A4, IL36R, SOAT1, NDEL1, CEL, PAFAH1B3, MAST4, PGAP4, PTPN13, GINS4, KCNK7, CDC14A, IL9, LRP10, PCSK2, RASAL1, ALDH7A1, OR11A1, ACP5, CHKA, ZNF492, AQP4, KDR, HDAC11, SLC14A1, ZNF132, USP27X, MNX1, MXI1, METTL13, ATOH1, EML1, SEMA5A, HSD17B1, C1orf116, NCOA2

Column: Table4.XLSX-Sheet_1-Only_GSE7410
Caption: Click here for additional data file
Genes (1116): RAB4B, KANK2, TIMP3, RPS4Y2, FAM228A, DAPK1, PLEKHG4B, SPINT2, PDGFRL, SCARF2, CLBA1, FAM110D, INAVA, ZNF239, TCEAL1, PNP, FOXP4, FZD4, FGA, LHX5, ADD2, HCAR3, ROBO2, SEH1L, DBT, FGFRL1, H2AZ2, TEX28, SGO1, IQSEC3, OGG1, ARK2C, TYW3, S1PR3, FAM20C, APEH, LGI4, TNFSF10, PTGER3, SCN2B, KIR2DS1, MATN3, UPK2, EPM2A, OLR1, HIF3A, TM4SF5, COQ2, BLID, CRYGS, RERGL, POU3F4, MEGF8, LAP3, COL10A1, ACTB, FAM199X, PCOLCE, KCNA7, TMEM204, KDF1, CEP170, BMAL2, MUSTN1, CCL25, TPCN1, PTPRS, PDE6G, CCL19, FUBP1, THNSL2, ABCG2, SLC17A8, ERBB3, MSC, KCND3, CFAP299, PDLIM5, APOM, STAB1, PCDHGB2, SYNPO2, CNRIP1, GPRASP2, UNC45B, RUNX1T1, BDNF, SOCS2, PTAFR, IER5, OR6K2, SPHKAP, TNFRSF11B, EBF1, ARMH3, RFX1, CHST8, PLCXD3, PLPPR2, TCEAL5, HLA-B, VIPR1, KRTAP7-1, ADAT1, DNAI4, ARMC8, ZNF772, FOXJ1, GLT1D1, ADAM22, MAN2C1, MYL1, STXBP5, GNAO1, KCNA5, VIT, FAM162B, PDE11A, SMIM22, LY6G6F, RCCD1, ZNF570, FAM81A, CRYBA2, LMNB2, ADRA1A, KMT5A, ELOA2, PFKFB3, GABRA4, TMEM169, ICA1L, BAG2, CDH7, SLC19A3, LEMD1, ARMH4, ABHD2, CELA1, SH2D5, DAG1, SGTB, FERD3L, PNMT, TPM1, SOX1, ELF3, EGFL7, EFHC1, HRK, COL6A2, POLR3A, ADCY1, F2, RAB3C, SAFB, LCA5L, ITIH6, IRF6, CCNO, ERVW-1, KCNS2, MBD2, CBX7, POU3F1, GATC, LCT, SKA3, LBX1, CYP4F11, SLC6A2, H2AC25, SLITRK4, SAMD4B, GLDN, CNN1, DENND1C, DLL4, BNC2, H2AC21, KCNA6, MBNL2, ABHD17C, GABRG2, IL36G, OR1L4, CFAP410, GPR87, KRTCAP3, CTAG1A, PCYT1B, SLC38A11, ATP6V0D2, GXYLT1, KRTDAP, ADGRF5, ASCL1, SYT15, CPA4, PRAMEF17, WDR19, SGCE, MMP16, RALGAPA1, TMEM270, C6orf58, ICAM1, NACAD, SSR1, RGMA, SERP2, HTR1F, RIC8B, ECSCR, RAB5IF, PARVA, ANTXR2, BMERB1, KRTAP13-2, TCEANC2, HES2, CD248, C3orf49, DUSP8, RNF150, PRKAR2A, OR51E2, DDR1, TAGLN, SYTL4, KCNIP2, CEMIP, GPER1, DNAJC22, DDIT4L, NFKBIB, TYRP1, CDH2, OR7D2, UNC5C, NMI, TRAF3, GATA1, CSN1S1, SEMA6D, MMP3, CYBRD1, SP5, LRCH3, CAVIN3, S1PR1, OXGR1, IFNA21, SP2, H1-4, BPIFB3, IL32, FXYD6, ESR2, HTR6, PKDCC, MMAB, COL1A2, DPY19L2, TMTC1, AGER, RSPO1, HK2, CCDC187, CAPN8, C2, RCC2, RAB17, CIITA, PSME2, FOXA2, ROBO4, OR2T8, POPDC2, PAX2, SCGB3A1, NPFFR2, SDC4, MATN4, SLC2A13, AMY1C, SYNRG, IL4I1, SLC25A5, LTBP4, SCTR, ADGRE1, RHOF, DSPP, NPL, CGNL1, LCN12, ZNF683, GABRP, GDPD4, LTBP1, HSPA12B, MTRF1L, KIF2A, RANBP1, IFI27, IFNA14, SEMA3D, AMPD3, GRP, DNAAF3, NRXN3, FXYD3, COX4I2, PRR15, ATP2A1, BRI3BP, RIGI, CCT8L2, GALNT3, MARVELD3, PMEPA1, GRPR, DQX1, KRT38, GNAZ, PSMB3, OTUD1, ETV1, RS1, LAMB3, TAS2R43, S100A2, ZNF90, KCNQ4, ZRANB3, HEXA, MYO7B, ABCC8, NR2F1, DIXDC1, FZD6, E2F3, CHRNE, SEMA6A, SEMA7A, KCNJ5, MICAL3, NR2C2AP, TEX26, SCO2, POTEB3, CARD18, SOBP, NR2F2, RFC5, GDF7, WFIKKN1, EPS8, HOXA13, CA8, KRT17, PHC2, CEP295, RAMP1, NTNG1, ZNF101, LRCH2, HEATR9, SCGB2A1, GLIPR1L2, ART4, UBE2A, ENPP1, U2AF1L4, HS6ST1, CPS1, CLIC5, H2AC8, SAXO1, ZC3H12D, CNTN2, CCR7, KIAA1755, LYG2, HLA-A, SLC22A8, JAK3, CDH18, CYYR1, RIMBP3, FYB1, FAAP24, KDM4D, IQCN, PHF21B, CXorf65, PMP2, NPVF, BATF, HCN1, CHST11, RCOR1, TECTA, CLDN5, TRIM36, GPCPD1, CHD2, ZNF521, TNFRSF21, PRICKLE1, CHRDL2, CBLN2, FUT9, TCEAL3, TNS4, ZFP41, RBP1, TRIM7, NBL1, CNTN6, CPNE6, TMEM198, DENND4C, KYNU, NANP, FCGR3B, NECTIN3, CPO, PMAIP1, NXPH3, LPAR1, LAPTM5, EZR, H2AC20, PPM1K, LGALS8, SSC5D, NOP9, ZNF587, H2AZ1, PHKA1, ADGB, CDK18, KICS2, LRFN5, TYMP, FERMT1, SOCS7, ANXA3, CHRM3, MBLAC2, RBPMS, SCARA5, TMPRSS6, RELN, LRTOMT, ERICH3, ZFP14, LENEP, LGALS1, REM2, PCDHB13, PLEKHB1, CHCT1, BTNL9, OR1N2, CCDC81, SLC28A1, MAGOH, FRRS1, GRM5, HSPA12A, NEMP1, CHLSN, SERPINA11, C1QL2, CACNB2, PPP1R9A, DTNA, CYP46A1, BEND6, FAM9C, SPEF2, BPNT1, CPXM2, SMIM43, GNLY, DNAJC28, GLRB, RABL6, EFHD2, CASP2, BMPER, KIF1A, LRRC7, CA5B, SMOC2, CCDC80, SMAD9, CD19, MEAK7, BNC1, CAPN3, UCK2, TMOD1, TNFAIP2, DUSP18, TNXB, CAPN11, SHISA6, CREB3L3, ITGA11, MS4A6E, CYP1A1, RTN4RL1, ACTN2, SPI1, SELENOI, KCNIP4, PTN, LRTM2, SPRY3, PIP5K1B, TMPRSS11F, DPYSL4, DNAH14, FGFR1, TUBB2B, NPY, GABRA2, ZBTB18, CA2, ALKAL1, OTUD5, BICC1, APOL6, PLPP3, FGF2, MLXIPL, ADIRF, KRTAP4-8, ZNF23, FLRT2, SLC12A3, BCKDHB, SULF1, USP51, ABRAXAS1, EMX2, TFF3, SLC7A14, NUDCD3, MATN2, SMIM10L2B, NPY5R, ABRA, GREM2, HLA-F, SECTM1, TMEM202, NUDT21, PARP1, NAXD, EFNA1, RORC, TCEAL6, KLHDC4, MYO15B, NDUFAF7, ZNF445, KIAA0408, ACTA2, B2M, CACNG5, HS3ST5, SYNC, DDX39A, C3orf18, C8orf34, CARMIL2, SNX5, DPEP1, PLPP7, COL3A1, BARHL1, ST6GALNAC3, ZNF491, SCAMP1, TMEM231, KLHL6, ZNG1E, CCDC102B, S100A11, PRICKLE2, EPB41L5, TUBB3, REV3L, JPT1, SPTBN5, ATP2B2, BTBD18, PCDHGC3, FUT7, NCBP2, TGM4, ZNF414, ITGA9, KCNIP3, TRPM3, PTTG2, PIGS, DBNDD1, VPS29, RIPOR3, ZNF396, GPR68, NCAM1, SYT10, HOGA1, MTHFS, TAP1, MFSD6L, NKPD1, CCDC74B, PDCD11, SQOR, ROPN1, FBXO27, CD96, ARHGEF10, ARSI, TMSB4Y, GALNT17, IGDCC4, RBMS3, CENPA, MICU3, POLR1G, ATP8A2, DDX17, LILRA5, IFI16, IGF2, RELB, AGT, SNX21, MAS1, DOK1, OR2H2, FRAS1, CLDN2, PI16, LRRC73, CARMIL1, SLAMF7, DENND4A, PCDH11Y, TAFA5, SOD2, TEK, PIK3R6, KCNF1, HBE1, CD70, PIM2, ZNF44, DYNLT2, DENND1A, MRO, DNALI1, NFIX, PPP1R14A, SHANK3, AMOT, UBD, ERBB2, EVC2, GPR173, SLC51B, DIAPH1, DEFA6, DTX1, HMCN1, TRH, NPW, CIMIP4, DKK1, KCNN1, COL6A3, REN, KNL1, TEX12, CCDC121, RBM24, CACNG2, NUTM1, KLRC4, LCP1, TNRC18, LIFR, CLEC3B, LGR5, CHIT1, GUCA1C, FOXE1, GDPD1, UACA, DERL1, GALNT16, ATP1B1, CD79B, SCG3, ECRG4, CT55, ADH1A, ZSCAN21, SH3PXD2A, C16orf89, ZNF177, GDNF, DIO3, NUDT10, STAT1, USP54, ITGA2, ADCY4, MITF, TAF4B, RSPH10B, TNS2, H2BC14, PRUNE1, CCDC42, ESM1, AMIGO1, HAVCR2, CRYBB1, SLC6A6, PPME1, RAPGEF3, PDZD4, HTR2C, TPH2, NMB, MYOT, B3GNT3, TMEM26, KRTAP9-8, IGLL5, PSMD12, HLX, FOXO4, FOCAD, TRUB1, HTN3, ZNF175, PHOX2B, H3C2, DMBX1, PAICS, GPR141, IGK, GPR20, WDR27, LILRB3, MYO1B, GRAP2, PDXK, PLAU, CDK13, APP, SRPK1, CCDC8, GPRC5B, SLC38A3, TSPYL6, TENM3, ARHGAP28, SHMT2, FABP12, MSX1, MRAP2, TRO, GRHL2, TRMT9B, HSPA1A, MC1R, TRPC1, PPT1, FMOD, IL6, PRSS37, TMCC2, FAM227B, PAX7, KRTAP13-1, TLL1, ZBTB40, FBN2, BAAT, JAZF1, MLLT6, HLA-C, BMP1, IL23A, UBXN10, SFTPA2, IL2RA, KNG1, ABCC5, NIBAN3, H2AC7, RAB28, LDHA, FGF18, CD247, ABL1, CPSF3, SLFNL1, CTXND1, ZNF346, RECK, IGFBP4, KRT37, GP1BB, RAD51B, TGM2, ZNF311, WDR25, OR4K1, RIPK4, FAM90A1, GRIA3, RADIL, CYRIB, TLCD2, SPOCD1, PCK1, KCNB1, ARHGDIG, MAP9, ANGPTL1, TFEC, BCAS3, TMEM47, MXRA7, SSX7, SLC7A9, PROSER2, ACE, MYL9, FDCSP, CCL3, PDE9A, PGLYRP3, ADAMTS19, LRRC4C, FCGR3A, TUBA1C, LYPD1, DNAH5, BTD, ETNK1, CNNM1, ATP1B2, PHF23, LONRF2, PRKCE, FRRS1L, CCN1, FOXL2, BAIAP2L2, ZNF704, AFF3, GABRB3, MMP21, NCAM2, PDE8B, PAQR9, H2AC18, ZNF76, LTBP2, DLGAP2, C8orf33, SLC6A3, SEZ6, UGT2B7, PATJ, SPACA5, CADPS, LYPD2, GALNT14, PRUNE2, SBSPON, ENO1, SACS, SLC9B1, GARNL3, LOXL4, ANO4, PMP22, SALL2, CRIPTO, RASSF4, TMIGD3, FRMPD4, SKA1, IFT80, MGAM, TIE1, BMP6, GSTM4, ZC3H8, CDH5, EPDR1, DPYSL5, HAND2, CPB1, BCL3, LAMA3, CDKN2D, SH2D3C, IL21R, GABRD, KLC1, MTBP, ATP8B3, MAB21L2, RFLNA, CALD1, GLI1, CD53, CDKN2B, KIF5C, PAPPA, ORAI2, LTB, NKX6-2, NCKAP1, GLRA1, OR8D2, IL17D, CREB3L2, SRY, SRMS, ACTG2, NT5C1B, REG3A, AP1S2, TCIM, INHBB, PBX1, HIGD1B, DNAH1, EGLN3, CFHR4, PRSS23, ACOT7, SIRPD, SH3GL2, FAM234B, ATAT1, AOC1, EBP, KNDC1, CFAP43, THRA, EFHB, TMPRSS4, UBALD2, C11orf86, C1QTNF7, VAT1L, STK17A, DHCR24, TUBB1, HDX, EDARADD, TPCN2, NFKBIE, CTSS, SECISBP2L, ALG3, ZNF585A, SCUBE1, IFI30, ASRGL1, SOX10, PLB1, PIK3C2G, FAM81B, GASK1A, LYZ, BTBD8, VCPIP1, SARDH, SERPIND1, MYLK, IFT46, FBXL22, SNRPA1, RSPO2, FBXO22, HYDIN, MMACHC, TCL1A, RAN, TEKT3, CFC1, CGAS, SERBP1, PCSK6, RDH10, DACT3, BIRC3, RBM45, SAMD9L, GBP4, CARNS1, GART, CYP2A7, CCN2, PXK, SLC16A3, LAMC2, THOC3, SUN3, HPCA, CYP1B1, TLR6, CARNMT1, SNTG2, KLK15, DNAJB2, PABPC4L, GTF3C2, BBC3, CHRM2, ULK2, ERAP2, NOSTRIN, GATA4, H1-3, MYH11, BTN2A2, RBBP5, NFIC, OCIAD2, FAM110A, VGLL3, DENND2A, RPRM, TMEM135, ATF2, EPX, MMP10, KLHL17, POLR2H, CLDN7, DRC2, CRACD, GPD2, PDLIM7, ST8SIA4, TICRR, REG3G, CACNA1C, PIGR, ADM, RLN1, ZNF280D, RBM23, BEST3, TAGAP, IRF7, GJC1, HOATZ, SLC17A1, FAM24A, AICDA, TAS2R13, RTN1, SPATS1, SLC36A2, ADGRA2, CD300A, UBE2I, ADRA2C, CBY2, ACADL, DNAH12, IRAG1, METTL21C, ZNF853, CACNA1G, COG6, TMEM132B, INSM2, KAZALD1, H2BC15, ADA, PMEL, ZCCHC3, ARL11, H4C11, STAG3, RHPN1, PPDPFL, CIMIP1, PLEKHS1, AMMECR1L, ADRA1B, NAMPT, HLA-G, CFAP95
